Paper: PMC5757854
Gene lists read by software from the paper's tables and supplementary files (Rummagene). Names were converted to human gene symbols, whatever the organism studied; row order is not kept.

Column: mv-v23-977.nxml--Gene
Caption: help explain the appearance of the extralens phenotypes in this study. As shown in **Table 3**  Mutations identified in crystallin genes leading to congenital cataract accompanied with other ocular abnormalitiesCRYAACRYBA2CRYBA4CRYBB1CRYBB2CRYBB3CRYGDCRYGC
Genes (8): CRYAA, CRYBA2, CRYBA4, CRYBB1, CRYBB2, CRYBB3, CRYGC, CRYGD
